Paper: PMC12825984
Gene lists read by software from the paper's tables and supplementary files (Rummagene). Names were converted to human gene symbols, whatever the organism studied; row order is not kept.

Column: 44297_2024_26_MOESM2_ESM.xlsx-Table_S8-Unnamed_8
Genes (85): AFG3L2, ANKRD13D, ARV1, ATG4C, BAIAP3, BAZ1A, BCL11A, CEL, CHL1, COPA, CTDSPL2, DDX56, DECR2, DGCR8, EPPIN, EXOC5, FNTB, G2E3, GART, GFM2, HEATR1, HFM1, HTT, IGBP1, IMMT, INO80, INSM2, ITPK1, JMJD6, KCNH5, KRR1, LACTB2, LCT, LIMK1, LINS1, MAEA, MAP7, METTL17, MINPP1, MIOS, MOCS3, MOGS, MRPL14, MYO1D, NBAS, NELFA, NEMF, NPEPPS, NRF1, NXN, OAZ2, OPN4, PPP1R13B, PRPF3, RAD54L, RECQL4, RPN2, SARS2, SEC14L1, SEC31A, SFMBT1, SKIC2, SLC13A5, SLC22A14, SLC35B4, SLC38A9, SLC39A13, SLC9A8, SMC2, SNRK, SPINT3, TAF3, TAL1, TBC1D22B, TDRD9, TFPI2, TMTC1, TPCN1, TPR, TRAIP, USP32, UTP11, VSX2, WFS1, ZW10
